Paper: PMC2957918
Gene lists read by software from the paper's tables and supplementary files (Rummagene). Names were converted to human gene symbols, whatever the organism studied; row order is not kept.

Column: ehp-118-1395.nxml--Genes_in_region
Caption: 291 SNPs from 16 chromosomal regions containing candidate genes for metabolism of organophosphate pesticides (**Table 2**)  Candidate genes tested for association with cholinesterase activityGSTM1FMO1, FMO2, FMO3, FMO4CYP1B1APEHBCHEPON1, PON2, PON3CYP3A4, CYP3A5, CYP3A7, CYP3A43ACHECYP2C8, CYP2C9, CYP2C18, CYP2C19CYP2E1GSTP1CYP1A1, CYP1A2SULT1A1, SULT1A2CES1CES2, CES3CYP2B6
Genes (9): CES1, APEH, GSTP1, CYP1B1, CYP2B6, GSTM1, CYP2E1, BCHE, ACHE
